Paper: PMC3784513
Source: Rummagene, which extracts columns of genes from supplementary tables. Genes are given as human symbols even where the study used another organism, and not in the table's order.

Column: pgen.1003816.s014.docx-0-Unnamed_3
Caption: affected NGNN sequences and 5/10 occurred at CGNN sequences, all in well-established cancer genes (**Table S9**)  Recurrent NS substitutions and driver mutations. Hg19 coordinates containing the largest number of recurrent NS substitutions for various types of motifs and their potential as driver mutations; 1 sequences are reported with the mutated base (A or G) at P2; 2 support from PubMed for a driver mutation following searches for “gene_name & mutated_codon” or “gene_name & cancer” and a manual review of the articles found: *** mutated codon that has been reported as a driver mutation; ** (!) mutated codon in p53 that has not been reported to harbor a driver mutation; ** strong support for gene mutation or change in gene expression being involved in tumorigenesis; * weak support for gene mutation or change in gene expression being involved in tumorigenesis; unk, insufficient information to assess whether a gene mutation or change in gene expression was involved in tumorigenesis.(DOCX)  Click here for additional data file
Genes (50): ADCY2, ATP6V1C2, BAP1, BRAF, CALCR, CASP8, CCDC63, CHRNA9, CPA3, CYLC1, DCC, DNAH5, ENPP2, EPHB1, FBXW7, GNAS, GRHL3, GRID2, GRIN2A, GRM5, GSK3B, HACE1, HSP90AB1, HTR3C, IGSF3, IRAK3, KRAS, LRRN3, MAS1L, PIK3CA, PLA2G4A, PLCH1, PRDM16, PRKD1, ROBO2, SEPHS2, SLC6A11, SYT4, TAS2R60, TLE4, TLR1, TMEM132B, TNFRSF1A, TP53, TP63, UGT3A2, UXS1, WNK3, ZNF804B, ZNF831

Column: pgen.1003816.s015.docx-0-Gene_ID
Caption: [9], [21], [61], [63] and found to be enriched in sporadically clustered non-synonymous substitutions (**Table S10**)  Individual patient samples harboring genes with ≥4 NS substitutions. Sequence context-dependency of patient samples which experienced ≥4 NS substitutions in the same gene. White background, SBSs at DGNN sequences; white on black background, SBSs at CGNN sequences; gray background, SBSs at NANN sequences; bold, SBSs at DGRN sequences. Fraction of NGNN sequences: 30/35 = 86%).(DOCX)  Click here for additional data file
Genes (7): COL11A1, DNAH9, MED1, MUC16, SYNE1, SYNE2, USH2A
